Paper: PMC7280834
Gene lists read by software from the paper's tables and supplementary files (Rummagene). Names were converted to human gene symbols, whatever the organism studied; row order is not kept.

Column: main.nxml--Drug_Targets
Caption: (i.e. aldose reductase, aldo-keto reductase), phosphatases and lyases (i.e. carbonic anhydrase) (Fig. 6 and **Table 5**)  Predicted drug targets for asiatic acid, guajaverin, aviculerin, and withaferinAldo-keto reductase family 1 member B10PTPN1HSD11B1POLBPTPN2PLA2G1BAldose reductaseCA2CA7CA12CA4NOX4ADRA2CACHENQO2RPS6KA3NMUR2Protein kinase C alphaPTGS2IARSPRKCDHMGCRPDE4DTERTARPRKCEJUN
Genes (24): CA7 PLA2G1B PTPN2 PRKCE IARS1 CA12 PDE4D NMUR2 HMGCR NQO2 PTGS2 CA4 AR POLB RPS6KA3 PTPN1 ADRA2C ACHE HSD11B1 JUN TERT PRKCD CA2 NOX4
